Paper: PMC9367647
Gene lists read by software from the paper's tables and supplementary files (Rummagene). Names were converted to human gene symbols, whatever the organism studied; row order is not kept.

Column: IANN_54_2096257.nxml--Gene
Caption: The correlation between the investigated SNPs and the risk of epilepsy is illustrated in **Table 3**  Genetic association between the SCN polymorphisms and epilepsyAllele/ GenotypeSCN1ASCN2ASCN3ASCN1BSCN2BSCN3BSCN8A
Genes (7): SCN1A, SCN1B, SCN2A, SCN2B, SCN3A, SCN3B, SCN8A
